Source: Rummagene, which extracts columns of genes from supplementary tables. Genes are given as human symbols even where the study used another organism, and not in the table's order.

Genes (7): RPS29, FAU, RPS27, RPS28, HTR1E, RPS26, RPS25
Column: ic3c03161_si_001.pdf-0-S25

Paper: PMC11134520
